Source: Rummagene, which extracts columns of genes from supplementary tables. Genes are given as human symbols even where the study used another organism, and not in the table's order.

Genes (9): ABCA4, GNPTAB, TIMMDC1, PAH, GLDC, CTSF, PLP1, NUBPL, SCN2A
Column: main.nxml-Table_2-Gene_symbol

Genes (26): HCN2, RPE65, TPP1, GNPTAB, MBOAT7, CACNA1C, KIF1A, RPGRIP1, EIF2B5, PMM2, GLDC, CST7, KMT2B, NIPBL, HEXB, ABCA4, PURA, USH2A, CACNA1A, MT-ND1, NDUFAF8, SCN4A, ANO10, CFTR, NUBPL, IDS
Column: mmc3.pdf-0-Gene

Paper: PMC12120168
